Source: Rummagene, which extracts columns of genes from supplementary tables. Genes are given as human symbols even where the study used another organism, and not in the table's order.

Genes (14): BMP4 CCN2 COL1A1 CXCL8 FN1 GAPDH HGF IDO1 IL10 IL6 LIF NFKBIA PDGFA VEGFA
Column: pone.0187348.s001.docx-0-ACTA2
Caption: glyceraldehyde 3-phosphate dehydrogenase (GAPDH, also species-specific) as internal control. Primer sequences are presented in **S1 Table**  Primers used for real-time PCR.ACTA/αSMA, alpha smooth muscle actin; BMP4, bone morphogenic protein 4; CCL5/ RANTES, C-C motif chemokine ligand 5; COL1A1, collagen type 1 alpha 1; CTGF, connective tissue growth factor; CXCL10/IP10, C-X-C motif chemokine ligand 10; GAPDH, glyceraldehyde 3-phosphate dehydrogenase; HGF, hepatocyte growth factor; IDO1, indoleamine 2,3-dioxygenase 1; IL, interleukin; LIF, leukemia inhibitory factor; NFKBIA, nuclear factor kappa B inhibitor alpha; PDGFA, platelet derived growth factor subunit A; PTGS2/COX2, prostaglandin-endoperoxide synthase 2; TNFAIP6/TSG6, tumor necrosis factor-inducible gene 6 protein; VEGF, vascular endothelial growth factor; * rat-specific sequences.(DOCX)  Click here for additional data file

Paper: PMC5663483
